Paper: PMC5771412
Gene lists read by software from the paper's tables and supplementary files (Rummagene). Names were converted to human gene symbols, whatever the organism studied; row order is not kept.

Column: v1.xml-Table_3-Tumor
Genes (14): RASA1, GPS2, SPEN, SETD2, AR, SOX9, ATRX, ERBB2, POLE, MTOR, NSD1, KMT2A, SOCS1, AKT3

Column: v1.xml-Table_3-GeneMutationsa
Genes (6): ERG, PDGFRB, POLE, TET1, MTOR, NF1
